Paper: PMC5564179
Source: Rummagene, which extracts columns of genes from supplementary tables. Genes are given as human symbols even where the study used another organism, and not in the table's order.

Column: v1.xml-Table_2-Gene
Genes (12): APC ATM BRCA1 BRCA2 CDKN2A MLH1 MSH2 MSH6 MUTYH PALB2 PMS2 SMAD4
